Source: Rummagene, which extracts columns of genes from supplementary tables. Genes are given as human symbols even where the study used another organism, and not in the table's order.

Genes (22): CCL20, CCL22, CCL4, CD44, CDC42, CX3CL1, CX3CR1, CXCL1, CXCL14, CXCL2, CXCL3, CXCL8, CXCR4, DPP4, ITGB1, ITGB2, JAM2, PECAM1, RAC1, RARRES2, RHOA, TFRC
Column: media-1.xlsx-Supplemental_Table_4-gene

Genes (20): CCL2, CCL3, CCL5, CD34, CD44, CD47, CX3CL1, CXCL12, CXCL14, CXCL16, CXCL8, ESAM, F11R, ICAM1, JAM2, JAM3, PECAM1, PODXL, RARRES2, VCAM1
Column: media-1.xlsx-Supplemental_Table_5-ligand; media-1.xlsx-Supplemental_Table_7-ligand

Genes (16): ACKR1, CCR1, CCRL2, CD38, CX3CR1, CXCR4, CXCR6, DPP4, ESAM, ITGAL, JAM3, SELL, SELP, SIRPA, SPN, TYROBP
Column: media-1.xlsx-Supplemental_Table_5-receptor; media-1.xlsx-Supplemental_Table_7-receptor

Genes (42): CCL14, CCL15, CCL17, CCL18, CCL2, CCL20, CCL21, CCL22, CCL23, CCL28, CCL3, CCL3L1, CCL4, CCL5, CCL8, CD24, CD320, CD34, CD44, CD47, CX3CL1, CXCL1, CXCL10, CXCL12, CXCL13, CXCL14, CXCL16, CXCL2, CXCL8, CXCL9, ESAM, F11R, ICAM1, JAM2, JAM3, MADCAM1, PECAM1, PODXL, RARRES2, SELE, SELPLG, VCAM1
Column: media-1.xlsx-Supplemental_Table_6-ligand

Genes (31): ACKR1, ACKR4, CCR1, CCR10, CCR2, CCR4, CCR5, CCR6, CCR7, CCR8, CCRL2, CD38, CX3CR1, CXCR3, CXCR4, CXCR5, CXCR6, DPP4, ESAM, FPR2, GLG1, ITGAL, JAM3, JAML, SELE, SELL, SELP, SIRPA, SIRPG, SPN, TYROBP
Column: media-1.xlsx-Supplemental_Table_6-receptor

Paper: PMC11275869
